Paper: PMC11827247 (part 2 of 2)
Gene lists read by software from the paper's tables and supplementary files (Rummagene). Names were converted to human gene symbols, whatever the organism studied; row order is not kept.

Column: 41065_2025_387_MOESM7_ESM.xls-Sheet1-yellow_module_genes
Genes (1325): PCGF3 ABHD12 ELAVL4 DEF8 CIRSR SIK2 WDR91 PIP4K2B POC1B CHCT1 OR5L2 IL33 UBXN2B CTXN1 SLTM SPPL2B SPNS1 RPL10A PPWD1 SPINT2 NAT2 HSP90AB1 SIDT2 DAOA MTO1 WDR43 SIKE1 CCNT2 UEVLD NTMT1 GRM1 THY1 PTPRO IPO13 GATAD2A ZSCAN5A MAF1 B3GAT3 COX6B1 CNOT9 TSR1 CHAF1B BCLAF3 ANKRD1 RASAL3 SPOPL SEBOX PCDHGC3 SDR42E1 SDHB DDX31 RNF121 UIMC1 CLCN6 TSC2 IFT122 STARD10 ELK4 NCDN TNFRSF13B IMPA1 TMEM115 ELMOD2 PDCD1LG2 REEP3 CCDC117 KLHL15 MVD CEP290 PPP1R12A LOXL2 ZC3H8 NSUN4 SMARCE1 ADAMTS20 ACO2 CDKL3 PAX2 STRN3 SMARCA5 ZNF189 FSAF1 GPN3 SBNO1 CCDC93 YY1 SCAMP3 FRYL VAMP2 ADAMTS18 ROGDI SERTM1 HSPA12B CDC23 CD99L2 PDE6G TBC1D24 ZNF260 MAB21L4 PHF21B ANGPTL7 NUP210 ARL8B ZNF764 PNPLA6 ASB2 FRZB MRPL46 ANKRD52 HELQ GIPC1 FAM240C SMIM10 MARCHF4 GPSM1 ANK1 EMC10 TMOD3 HSD17B7 TRAF5 NCKAP1 TMED2 P2RY2 FLOT1 TMEM184B RIC8A FERMT2 DES KRT76 EIF3I ZSCAN30 CHD8 ILK ORC4 DRG2 ENGASE MGAT5 ST6GALNAC4 MAGEA11 GALNT14 C12orf42 TEX28 IGFBP4 LATS1 ENTPD5 LY6E C1QTNF1 CCDC177 TLE6 MTUS1 VRK3 OGDH GPER1 MT-CO1 CPVL NFKBIA OSGIN1 COPE RBM39 ACTR6 PAWR ZMYM2 ARHGAP8 NEU1 PDE8A TERB2 TRIP10 LRRC4C ZBED8L ZBTB32 FHOD3 ZNF778 ZNF550 CTTN SDAD1 GPR20 TTC39A ZNF562 EPS8L1 ZCCHC17 NFE2L2 DPY19L4 BMP1 WIPI1 TSEN54 UBR7 RHEB PRKAR1B CCL16 NR1D2 PAPSS1 ADAMTSL2 HBA2 HBE1 ZNF850 ZNF468 NKAPL RNF19A EPHX1 VGLL3 PYGO2 ANGPTL6 IFNB1 ZNF26 CDK10 ASNSD1 PRKAB1 CGN TOM1 KLHL29 ABHD8 ULK2 ZYX MIER3 CRY1 C1orf50 CAMK1G STK39 DNAJC3 WNT7A UBXN11 ZNF275 TSPO LDHAL6B MYL3 SREK1 IL21 ZNF529 CSMD3 UFL1 YKT6 TMEM260 THRSP CDC42EP1 C4BPB ZSWIM4 NRDC DHH APLNR PCDHGA11 ASXL2 H6PD HNRNPL SNAPC2 HYCC1 DCP2 LRP1B ZNF335 ARL11 PNCK NFKBIB CAPN1 PIKFYVE APBA1 TMEM26 LRRC40 BTG2 SENP3 ANAPC2 SRPK2 BCL10 SZT2 TAAR8 NUCLEOLIN CA4 LIMS1 SLC35D2 DOCK5 DHX15 ABCB10 NPHS2 IL18R1 SCAND3 SLC24A4 SLC6A8 ELAVL2 BCL2L1 FRMPD1 HSD11B1L SLC36A4 WBP2 ADAM28 LMOD1 CBX3 MYL4 ELF1 RNF2 GCA SLC5A8 CHRNA2 DYRK1B RCBTB2 SLC24A1 GSTM4 RUSC1 EVI5 PRPF39 MED15 PLXDC2 AAAS NUDT6 EXOSC5 MAP7D3 SPRR1A SUPT5H ANP32D ARSG OLFM2 FOSL1 MT-ND4 ZNF304 NACC2 VPS28 RPS15A ABCA8 LDLRAD3 ZNF322 LMNA ADCY5 FKBP8 HMGCL KLF18 COPS7A LGALS12 DUSP21 MRTO4 CAPNS1 THAP6 C1QB CLDN2 PIK3CB SYAP1 SESN2 CERCAM GSPT2 ANHX KCNK12 GORASP1 CP SACK1E ESR1 EIF3M MMP2 ERCC1 REC8 SHISAL2A RARG ZDHHC5 DAZAP1 PRDM16 GCNT4 LRRC49 NPAS4 ZNF491 OGT SLC12A6 TEKT1 TRPM5 GOLGA7B ZFYVE16 VCF2 DCAF8 PACS2 DUX1 NRK VIM MAPK3 SLC6A18 MMRN1 PRDM10 EDC3 RPL5 CHD3 GSTM1 AP1AR RABL3 POLR2A CALU POU5F1B KRT6A USP45 VAC14 SKIL ARHGAP24 SDHAF3 SLC9C2 LONP2 ZBTB16 GNRH2 KRT10 STK16 MAPDA GPD2 LSM1 C4orf17 RTP3 HSPB6 COCH CRYBB1 PUS7L PDLIM7 IL16 HS1BP3 TRAPPC10 KCNMB2 CCDC149 RFLNB HPDL SHPRH TAPBP CLASRP NAB2 RENBP RAB15 TMEM123 AKT1S1 STOML3 ITGAE ZNF214 KPNB1 RB1 ATF7 GH1 NEK8 SACS DUSP19 MON1B IRAK1BP1 UNC50 MYOM3 PAK2 POLR2E RBM20 ZCCHC7 DYNLRB2 BDP1 PKN1 MALRD1 EIF2AK3 HROB TBC1D10C ENTPD4 MINPP1 DAPL1 FHIP2B ATP6V1E2 MID2 ETFRF1 RSRC1 MAP2K7 ATN1 SLCO1A2 ARF1 BTN3A3 TMF1 MUC8 TCHH KIF24 EIF5B SORBS3 POR NCK1 PAPSS2 ZDHHC6 HAND1 ZNF483 NOMO3 ATP8B3 EFNA1 MIGA2 EHMT2 CCR5 PRRC1 KRABD5 TRADD FREM3 GALNT12 SHISA5 CALCOCO1 PPP4R2 TTPA LRFN5 MOSPD3 TMEM255B SPOUT1 ASB13 CLMB ATP6V0E2 RAB40A GRM3 GATAD2B SMARCC2 NSL1 ACOT8 CAMTA2 PCDHGA3 KRTAP1-3 DCAF12 TCEANC PRAF2 PTCD3 RAB27A LTAP1 TRAM1L1 TRIM52 COX16 SPATA22 A4GALT RNF41 GLYAT JRKL UBE2D1 TRANK1 ZNF345 PEDS1 CEP192 NUP98 EVI5L PER2 CEP170B RNF212 PHF6 ERICH1 ZFR TCERG1 PAIP1 AGO4 YIPF2 EXD1 FBXO15 MAP4K3 B3GAT2 MYBPH GARIN4 YARS2 LRRC55 METTL21A ARFIP2 MAP9 ERVFRD-1 CAMK2B P3H2 IL17RD CRP PEX12 SDF2 INTS2 SLC6A9 SCNN1A FSCN1 TMEM95 TADA1 IFT74 PKM FBXW8 HAPLN3 LRRC32 ARRB1 PCBD1 FARP1 RPS19BP1 SLC37A3 NCKAP5L LMNTD2 NUCB1 LOC105371932 TMEM145 TRIM10 RLIG1 PRSS36 MAP3K12 INO80B HDAC10 GNG13 TRIML1 DUT TECPR1 PPP1R15A ZNF329 GRPR ASPRV1 YTHDC2 RIF1 KYAT1 RPTOR YIPF5 TBC1D19 HID1 CDH15 ICE2 FAM76B MKRN1 CASTOR1 FCRLB CRCP ZNF75A INTS6 RHBDD2 PIGP TTC21A E2F1 RAB13 SNX13 PTPN9 DNALI1 TLE5 UBA1 SPAG1 TMEM209 RPS6KA3 KLC4 PRPS1L1 TRPC7 DDX5 BCL7B SPATA21 SMC5 DYNC2I1 AVPR1A RP2 GLB1L IKBKE AQP6 MSC KLHL9 RMC1 CERS6 CHST9 ATP5ME SLC17A7 TAOK2 ECH1 ALG3 TMTC3 SSTR5 ZNF439 CDADC1 SLC38A3 EFR3A OR11A1 EDDM3A ADAR CHRNA9 DAXX NEBL ZNF19 PTGR1 VPS26B KBTBD7 USP49 SNX11 WRAP53 BAZ2A DHX36 ATF6B ZNF101 GM2A PDXK TMEM214 SIRPB2 KTN1 ZFP3 HNRNPA3 HSP90B1 BRINP3 TGM5 STEAP4 UBE2F ARHGEF38 PARD6A SESTD1 FAM234A COG5 SND1 NAPSA ERAL1 MAP7 CENPT AMDHD1 ABCA5 ARID1A GOLGA6L2 DNAH3 EFNA5 C11orf68 TGFA LRRN4 DEFB123 DNAJC21 COX5B OR10A4 NLRP8 RFXAP PEG10 SFRP5 IDH3G SENP6 FYB1 SMNDC1 PDAP1 DMPK CCDC50 TMEM170B SUCLA2 MROH1 CMTR2 ATP6AP1 NCF4 GPAA1 MEPE RAMAC ILKAP PTX3 SH3GL1 APC2 CD79A PROX1 MINDY3 PRR4 THAP1 NR1H2 NDUFV1 CEP120 SLC47A2 BBS10 PDIK1L DGKA COASY ISLR ARID4B SPSB3 SLC25A39 ADAMTS10 DPEP2 NETO1 WDR64 TRPC3 MRPL49 TWF1 MAP3K4 EPOR MED29 ALDH3A1 SLCO5A1 FAM81A CMPK1 AP1M1 MED24 GPS2 PI4K2A PTPA DERA EGR1 DLL4 RAD23A AGPAT2 R3HDM1 NEB CBX8 PCDHAC2 KLF7 COL1A1 CXCR1 TAF15 SPDYE2 MAMDC2 ZBED6 CCPG1 SNCG KIF1B PJVK MYOZ1 CAMK1 KCNJ2 COG3 KCNJ13 ZNRF2 PAIP2B TGS1 ZNF75D MED10 GLG1 MORC4 TRAPPC1 BAX PRDM4 DNAI4 OSBP LRCH3 LLGL1 TBC1D10A ZNF239 ACBD3 CASP7 SLC46A3 ATAT1 PLEC TRIM17 RPS15 BFSP2 PUM1 RAX2 PPM1D REG1A MSANTD2 PCDHA2 SLC39A3 COG1 ZNF418 LRAT NPL PLPPR2 PPEF2 C2orf76 CAP1 ABTB2 GATA4 DNAJC2 BLOC1S6 KAT14 PECR RNF126 TZMP1 NAA16 PHF3 TRIM59 KDM6B ESM1 MAP6 MFGE8 BMERB1 L3MBTL3 SCN2B TRIM65 CFAP97 SYN3 GEM SIRT6 GSTM2 EXOC3L1 ZNF134 SH2D4A ACAP2 ZNF180 C21orf58 IGH NABP2 ZFPL1 PIRT SEL1L HEPACAM2 RASGRF1 MLF2 RPS6KB1 RAPGEF6 MSANTD1 CPB1 PCDHGB7 RNF145 TOP2B DOK1 RAPGEF4 PRSS55 MICU3 GPBAR1 FBRS TBC1D14 CNR2 BSG EIF2AK1 ANGEL2 PINK1 WASHC4 ACY1 MYBBP1A GP6 CISD1 DEGS1 CEBPZ ZNF48 SPTSSA ZNF302 SLC39A13 CSNK1G1 DPP8 MBLAC2 RAB5B UBFD1 MMP26 PSMD3 UBE2G1 PTGR2 AFG2A PM20D1 SEC61A1 PRDM5 TENT2 MMP27 SOX14 RFC5 USH1G ADSL NIBAN2 IL2RA AVPR2 SUCO MAN2C1 CD101 POLD2 ADAMTS16 NSG2 ARIH2 SGTA POFUT1 NIF3L1 MAZ SMPDL3B ERMP1 CNTFR ACP4 TLX1 GFRA2 PCDHB10 RAB37 KLHL42 SF3B1 SCUBE3 ZNRF4 PTGDR CTSA DNAJB6 GORASP2 GABPA PPP3R1 TAFA1 BACE1 FBXW7 KIAA1143 MYO15B SOHLH1 EEF1A2 IP6K3 LYSMD3 DDX52 IRF3 TIGD2 ZBTB39 NHLRC2 NOTCH4 FUT7 CSDC2 MSI1 LCA5 GTF3C1 SDHD FN3KRP SPPL3 SENP1 ERGIC1 NAA15 USF3 TOMM40L SIAH3 GPC6 MYO1D TMCC2 GSK3A FAM153A LRRC57 MAP1B ZMYM1 SCARF2 PRKD3 HIBADH ANKRD10 USP13 ETAA1 SLC12A2 MLEC KLRD1 OVOL3 MFAP1 MYH10 ANKLE2 UNC93B1 HKDC1 AP2A1 CTCFL VIRMA SPTLC1 SPRY4 KICS2 CHPF S100A11 HELZ2 C1QTNF3 KIF3A TMX4 SS18L1 MRPL2 LIMD1 MICU1 POGK THOC1 TAS2R7 HOXC10 PRDM2 B3GALNT1 TEKT5 TCF4 KLF15 DRAP1 ZNF143 MMUT GARIN2 FRA10AC1 MUCL3 KRIT1 CCNJ FAM209B BAHD1 ZNF440 LRRC43 NDFIP1 SPMIP3 TOPBP1 CXCL11 IBA57 CCDC124 PCDHB5 C1QTNF6 EPHA6 INPP4A CNOT6 RELL1 SMARCB1 ATXN2 ZNF783 BCDIN3D NEK4 SCLT1 NEK1 SLC30A3 NYAP2 ZNF41 ATAD2B VHL C8G FLVCR1 NPM1 PLVAP PPARG TP53I11 ZNF547 MFSD8 UGT3A1 H4C5 ALOX5 MEX3C PPP4R3B KRTAP1-5 PEA15 IGFBP3 EHBP1L1 ITPRID1 OTUD4 ZNF281 ATP9B RAD17 NRROS SASH3 CXorf58 DCAF15 MORC3 FBN1 PIP5KL1 KCTD21 NUMBL SFXN3 TRIM35 TASOR2 NPY1R USP5 ARID2 SMYD3 PROSER2 SMARCA2 PAXIP1 UBL7 OAF DNAJC14 ASIC2 RAB40B CACNB1 KASH5 RIPK2 CSTF3 HAVCR1 XNDC1N PCGF1 SLC44A2 SMAD9 GFRA4 ALX3 UBR4 GPT CARNMT1 PTPN4 BRAF CIPC MOV10L1 ISYNA1 GDI1 ANKS6 LTN1 RBM25 GLT1D1 PEX1 APOF PKP3 RBM41 SBNO2 LONRF2 CACTIN AMFR CYP1B1 NUDT19 SLC24A3 PLAC8 PRMT8 CAPZA1 MBNL2 PRKCZ SLC25A43 CSNK2B NUP153 PPP1R15B ATPAF1 PSAP CAMK2N2 SEC23IP DNAJC16 NRSN2 KATNA1 TMEM14C SMIM10L1 TCF7L2 SNX3 GOT2 DGKZ NHERF2 MAG PML ZNF572 UBTD2 MPHOSPH10 MRPL38 SAMD4B ZNF385C TRHDE AEBP2 LIG4 PIP5K1C TAS2R10 M1AP CPNE3 LRTM2 FZR1 MAGEE1 ALAS1 MORN3 CENPB MIB1 SMIM31 DYNC2LI1 FABP2 ADAMTSL4 ZNF142 CETN3 MZF1 BTBD2 STXBP5L PPP6C SREBF2 LUZP4 TIRAP SCAF1 SH3GLB2 CLINT1 MAPRE3 GLUD1 CIZ1 MYH6 MMP21 PSD4 RCOR3 THOC7 POLR2J3 TNNT2 TRPC4AP CACUL1 GABRB1 TAAR5 BAZ2B UBQLN2 GSTM5 KIAA0408 TBC1D17 DMWD PDE6D SUPT6H C1orf167 SETD1A KRTAP3-3 RUSF1 COX10 ASB7 MINDY1 SGK2 CCDC30 ARHGAP17 COLEC10 GPR108 SH2D5 PADI2 CCDC43 CDAN1 PRDM14 EFR3B GEMIN4 SLC25A22 RTL10 TMEM231 FLOT2 SLC9D1 B3GNT8 PLD3 ZNF623 ABHD11 ARHGAP4 PYHIN1 CREBBP AIDA MPC1 ATP2B2 FAM107A NHERF1 KRTCAP3 KDM3B BCO2 ARHGAP30 GSTK1 C19orf44 GPR37 ERG MSL2 SAMD5 MYL9 CNEP1R1 MATR3 MTRR CXCR6 PLCD1 C12orf75 C2CD5 IBTK ZNF184 ERVMER34-1 GORAB E2F3 LRRC56 ECM1 TMEM102 ATP6V0C APOOL TP53TG5 C6orf120 CDCA4 TSPYL4 GKN2 ZFP69 COPS7B VPS39 KATNBL1 SUMO2 NRBP1 STARD13 TEP1 HOXD10 ADGRB3 TMEM208 FOXD4 SCN3B CAMSAP2 WDR87 IL22 TMEM40 HCFC1 LSMEM2 ZC2HC1A GPR37L1 GPX3 TKFC FAM181B PTEN ATP2C1 RPS7 PTPN1 RPL4 CDSN ARHGEF11 LOXL1 TXNDC16 MSMO1 ZNF546 UBASH3A PAN3 SERPINA5 ADAMTS4 MRTFA DCAF10 LRSAM1 CER1 GRK5 SYDE1

Column: 41065_2025_387_MOESM8_ESM.csv--LASSO
Genes (7): AAAS ESR1 VAMP2 POLR2A SLC12A2 TAF15 GSTM1

Column: 41065_2025_387_MOESM8_ESM.csv--SVM-RFE
Genes (8): PNPLA6 SLC12A2 TAF15 PLD3 ESR1 VAMP2 AAAS BSG

Column: 41065_2025_387_MOESM8_ESM.csv--RF
Genes (10): ESR1 TAF15 SLC12A2 PLD3 FKBP8 AAAS VAMP2 FSCN1 TTPA BSG

Column: 41065_2025_387_MOESM10_ESM.xls-Sheet1-TF
Genes (68): MXI1 FOXA1 ETS1 E2F1 ATF2 RUNX1T1 CEBPA HNF4G CREB1 HDAC1 NOTCH1 CDK9 GTF3C2 EBF1 BMAL1 ELK3 MNT CTCFL MAX NFYB ARNT BHLHE40 BCL11A BRD3 AR HDAC2 IRF1 FOS KLF1 GATA1 ELF1 PGR NFIC NR3C1 ERG MYOD1 GABPA EGR1 FLI1 BRD2 NIPBL MAZ RBPJ ATF1 FOXP2 RFX5 BCL6 KLF5 KLF4 KLF9 BRD4 POLR2A E2F6 CEBPB KAT5 NR2F2 CREBBP EP300 PAX5 MYC CTCF FOXA2 RUNX1 OTX2 BRF1 CLOCK NFYA RAD21
